Paper: PMC5350302
Gene lists read by software from the paper's tables and supplementary files (Rummagene). Names were converted to human gene symbols, whatever the organism studied; row order is not kept.

Column: 7843584.f1.docx-0-Official_Symbol
Caption: The supplementary material provides the proformences of QAH-INF-3 and L-507 with pictures, and the table list of 66 DEPs in MN
Genes (63): A2M, ACE, ACE2, ADAMTS19, ADAMTS4, ALPP, AMBP, ANGPTL4, APC, APCS, APLN, APOB, ASPH, BGN, BIRC5, BNIP2, CCK, CCR7, CD244, CD46, CD47, CD55, CDH1, CLDN3, CNTN2, CST3, CSTA, CTSD, CXCL5, DEFB1, EPCAM, EPHA3, EPHB1, EVI5L, FER, FN1, FTL, GDF2, HADHA, HSPB6, IAPP, IBSP, KRT18, KRT19, KRT8, LGALS1, MMP13, NPTXR, POMC, PTHLH, PTN, PYY, ROR1, SART1, SHBG, SLAMF8, SOST, SOX17, SYK, TF, THY1, TNFSF13B, TPM1
